Paper: PMC5810112
Gene lists read by software from the paper's tables and supplementary files (Rummagene). Names were converted to human gene symbols, whatever the organism studied; row order is not kept.

Column: 13045_2018_558_MOESM4_ESM.xlsx-Sheet1-spliceR_gene_short_name; 13045_2018_558_MOESM4_ESM.xlsx-Sheet1-spliceR_gene_name
Caption: core component of the splicesome and is involved in the 3′ splice site recognition [**4**]  Differentially spliced genes between stage-matched luciferase control and SF3B1 knockdown erythroid cells. (XLSX 169 kb)
Genes (255): ABCC5, ABHD17A, ACADM, ACADVL, ACLY, ACSL1, ADD2, ADD3, AGPAT3, AHCYL1, AIG1, AK2, AKAP8, AKR1A1, ALKBH3, ANAPC7, ANGEL1, ANKHD1, AP2B1, AP3D1, APLP2, ARFGAP2, ARHGEF6, ARMCX3, ARMCX6, ARNT, ASNS, ATL3, ATP13A3, ATP2C1, ATPAF1, ATXN2L, AURKB, BAX, BBC3, BCKDK, BEX3, BRCC3, BRD2, BUD23, C18orf21, CAPN15, CAPRIN1, CARM1, CARS1, CAST, CCDC25, CCNB1IP1, CD164, CD36, CD46, CDC45, CDKN3, CDV3, CENPV, CERS2, CHLSN, CIAO2A, CLINT1, CNOT10, CSE1L, CSNK1D, CYBC1, DDX19B, DGUOK, DLST, DNAJA4, DNAJC19, DNM1L, DNM2, DSN1, ECPAS, EHMT2, EIF2AK4, ELP2, ENG, ERLIN1, ESPN, ETFA, EXO1, EXOSC10, FASTKD1, G3BP1, GALE, GALT, GATAD2A, GATB, GLRX3, GRB10, GTF2H3, GUK1, H1-10, HDGF, HDHD5, HMBS, HMGCS1, HMGN3, HNRNPAB, HNRNPD, HNRNPK, HNRNPLL, HSF1, HSPB1, HUWE1, INF2, INSIG1, ISYNA1, KCNH2, KDM1A, KHSRP, KIT, LBR, LHPP, LMO2, LRIF1, LSM14A, LTAP1, MACROD1, MAPKAP1, MARK3, MATR3, MCCC2, MDM2, MED12, MFF, MKRN1, MLXIP, MMS19, MORF4L1, MORF4L2, MPZL1, MRPL33, MRPL52, MRPS10, MRPS12, MTA1, MTCH2, MTMR12, MYO19, NABP2, NACC1, NAP1L1, NCOR2, NDC1, NDUFB5, NIPSNAP2, NISCH, NSD3, NUB1, NUP54, OS9, P2RX5, PARL, PARP4, PAXX, PDCD10, PDHA1, PEX5, PHF10, PHF19, PICALM, PIGQ, PIK3CB, PITPNA, PKP4, PLRG1, PMP22, POLD2, POLDIP3, POLR1D, POLR1H, PPP2R5C, PRC1, PRP4K, PRRC2A, PSMG1, PTMS, PTPN18, PYCR1, RANGRF, RBM23, RBM38, RBM42, RBM6, RFESD, RHOT1, RIF1, RNF126, RNH1, RPAP3, RTL8A, SAC3D1, SCAMP3, SCAMP4, SCFD1, SEMA4B, SESN1, SF1, SGSM3, SLC18B1, SLC25A15, SLC25A22, SLC25A3, SLC39A3, SLC39A7, SLC3A2, SLC43A3, SMC4, SMG7, SNAPC2, SNX5, SOD2, SOS1, SRSF1, SRSF7, SSNA1, STAT5A, STEAP3, SUPT5H, TAF6L, TARBP1, TCEAL9, TCOF1, TEX30, TGOLN2, TIA1, TMEM126B, TMEM14B, TMEM14C, TMEM245, TMPO, TNK2, TOM1L1, TOMM40, TRIM4, TRIM41, TRIM5, TTC3, TUBGCP3, UBE3C, UBN1, UROD, USP10, USP21, VAMP3, VPS29, VWA5A, WIPF1, WRNIP1, WSB1, ZC3H7A, ZMYND8, ZNF219, ZNF395, ZNF410

Column: 13045_2018_558_MOESM3_ESM.xlsx-CFUe-symbol
Caption: the underlying molecular mechanisms for the observed changes in apoptosis and cell cycle following SF**3**  Differentially expressed genes between stage-matched luciferase control and SF3B1 knockdown erythroid cells. (XLSX 239 kb)
Genes (239): ACAD9, ACADS, ACAT1, ACSL4, ACSL5, ACTG1, ADIPOR1, AGFG2, AGTRAP, AHCYL1, AIG1, AIP, AK3, AKR1A1, ALAD, AMMECR1, AMZ2, ANAPC1, ANXA2, APEH, APH1A, APOE, APOL4, ARPC1A, ASCC2, ATAD3A, ATF5, ATP2B4, ATP6V1D, BAX, BBC3, BCAT2, BCKDK, BCL2L1, BECN1, BLMH, BRI3BP, BST2, BUD23, CA2, CAP1, CAVIN2, CBS, CBX5, CCNB1IP1, CCND3, CCNH, CD2AP, CD53, CDC16, CDC27, CDC50A, CDKN1A, CENPA, CHPT1, CLEC11A, CPVL, CSTB, CTSZ, CYP1B1, DAG1, DDX42, DDX46, DESI2, DHRS11, DIABLO, DIMT1, DNAJA4, DND1, DRAM2, DUSP1, EBPL, EGFL7, EGR1, EIF2D, EPB42, EPHX1, EPN1, ESPN, FADS1, FAM178B, FANCD2, FASN, FKBP11, FLCN, FOS, FTSJ1, GADD45A, GALNT10, GATA2, GCOM1, GDF15, GFUS, GLUD1, GP1BB, GPT, GTF2H3, HBE1, HBG1, HBG2, HEXA, HS6ST1, HSD17B7, HSPA1A, IGLL1, IMPDH1, INF2, INSIG1, INTS11, IQUB, ISCU, ISYNA1, ITM2A, ITM2C, ITPA, IVD, JARID2, LAPTM4B, LDLR, LGALS1, LGALS3, LGALS3BP, LMNB1, LPCAT3, LRIF1, MAGIX, MAT2B, MCRIP1, MDM2, MED28, MED8, METTL3, MGST1, MGST3, MICALL2, MIPEP, MKI67, MKNK2, MRRF, MT1E, MT1G, MTCH1, MUC1, MYL4, NADK, NADSYN1, NCS1, NHLRC4, PAXX, PBK, PCYT2, PDRG1, PHF10, PHGDH, PHLDA3, PIH1D1, PITHD1, PITPNA, PKLR, PLEKHB2, PLXND1, PMVK, POFUT1, PPOX, PRG2, PRKAB1, PRKACB, PRNP, PRP4K, PRPF31, PRPS2, PSMD10, QTRT1, RAB6A, RANBP10, RBM39, RBM5, REC8, REEP4, REXO2, RFLNA, RNASE1, RNF123, RNF126, RPIA, RPS17, RPS4Y1, RRN3, RSRP1, RYK, SARNP, SCARB1, SCD, SDCBP, SESN1, SF3B1, SH3GLB2, SHMT1, SLC18B1, SLC25A10, SLC25A13, SLC3A2, SLC6A8, SLC7A5, SMG7, SNRPA1, SORD, SPTA1, SREBF1, ST6GALNAC4, STARD3NL, STAT3, STK11, STK26, SUMO1, SUZ12, SYNGR1, TACC1, TAF10, TAF7, TBC1D7, TBCD, TFR2, TGM2, TMED10, TMEM160, TMEM245, TRAPPC5, TUBB6, UBE2G2, UBE2N, UBE3C, UCP2, UQCRC2, VAT1, WSB2, ZC3H7A, ZMAT5, ZNF385A

Column: 13045_2018_558_MOESM3_ESM.xlsx-Poly-symbol
Genes (590): ABCC4, ABHD16A, ABHD4, ABTB1, ACP1, ACSL1, ACSL5, ADIPOR1, ADISSP, AEN, AIRIM, AKAP8L, AKIRIN1, ALKBH5, AMBRA1, ANAPC16, ANKH, ANP32B, ANXA5, ANXA7, APEX1, APEX2, APPL2, AQP1, ARF1, ARF4, ARG2, ARHGAP8, ARHGEF2, ARHGEF37, ARL8B, ASAH1, ASB8, ASCC2, ASF1A, ATF5, ATG13, ATG4A, ATP5MJ, ATP6AP2, ATP6V0C, ATP6V1A, ATP6V1B2, ATP6V1D, BACH1, BAX, BBC3, BCL2L13, BIRC2, BKGD, BLOC1S6, BMP2K, BNIP3L, BRD4, BSDC1, BTF3, BTG1, C11orf58, C1D, C5orf22, C6orf62, C9orf78, CA1, CAPNS1, CCDC167, CCDC17, CCDC28A, CCDC47, CCDC69, CCDC71L, CCNF, CCNG1, CCNI, CCNK, CCS, CCT2, CD44, CD52, CD55, CDC34, CDC42, CDC42EP1, CDCA8, CDKN2D, CDR2, CEBPB, CEBPG, CEP20, CFL1, CHIC2, CHORDC1, CHP1, CHPF2, CIAO2B, CIRSR, CISH, CITED2, CKAP2L, CLIC2, CNBP, CNN3, CNPPD1, COMT, COPS2, COQ10B, COX5A, COX7A2L, CREBRF, CREG1, CSE1L, CSNK1A1, CTDSP2, CTNNAL1, CTSL, CWC15, CYB5A, CYBRD1, CYSTM1, DAP, DAPK1, DCUN1D1, DDB2, DDIT3, DDX24, DDX39A, DDX3X, DECR1, DEDD2, DEPDC1B, DHX40, DIPK2A, DNAJB2, DOHH, DPCD, DUSP5, DYNC2I2, DYRK1A, DYRK1B, DYRK3, EAPP, EGR1, EHD1, EIF1, EIF1AY, EIF1B, EIF3I, ELK1, ELL2, ELOF1, ELOVL6, ENDOD1, ENO2, ESPN, ESRRA, ETF1, FAH, FAM222B, FAM53B, FAM53C, FANCI, FBRS, FBXL3, FBXL4, FBXO30, FBXO42, FBXO9, FDFT1, FECH, FEM1A, FEN1, FOSL2, FOXO3, GABARAPL1, GABARAPL2, GADD45A, GALNT2, GAPDH, GAPVD1, GCH1, GCLM, GDE1, GFOD2, GHITM, GLRX5, GOLGA7, GPCPD1, GPR146, GRAP2, GRB10, GRINA, GRN, GSDMB, GTF2B, GTPBP2, GTSE1, GUK1, H1-2, H2AC13, H2AC25, H2AC6, H2AJ, H2AZ1, H2BC12, HBG1, HBQ1, HDAC5, HECA, HES6, HMGCS1, HMOX1, HSP90AB1, HSPA13, HSPA5, HSPA9, HYAL3, IARS1, ID2, IER2, IFI27, IGF2BP2, IGF2R, IK, INPP5K, IQSEC1, IRAK1, IRF1, IRF2BP2, IRF3, IRS2, ISCA1, ISCU, ISG20, ITGB1, ITM2B, JMY, KANK2, KCNH2, KDM5B, KDM7A, KIAA0513, KIAA0930, KIAA1191, KIF11, KIF26A, KIF2C, KIFC1, KLF9, KLHDC2, KLHL21, KPNA1, KPNA2, KRT1, KXD1, LAMTOR5, LDHB, LEPR, LONP1, LSM1, LSM10, LSM14A, LYPLA2, LYSMD3, MACO1, MAF1, MAFK, MAGIX, MAN1A1, MAP1LC3B, MAP2K2, MAP2K7, MAP4K5, MAPK1, MAPK6, MAPKAPK2, MARCHF2, MARF1, MARK3, MAST3, MAT2B, MBD6, MBNL2, MCM2, MCM3AP, MDM2, MED13, MED13L, MED16, MED28, MEGF9, METTL9, MGST3, MID1IP1, MIIP, MLH1, MLXIP, MMADHC, MOB3C, MORC3, MOSPD1, MRPL20, MSMO1, MSRB1, MT2A, MTCH1, MTMR3, MTPN, MTURN, MXI1, MYL12A, MYLIP, NACA, NARS1, NATD1, NCEH1, NEK7, NFE2L1, NFE2L2, NIBAN1, NR1H2, NR3C1, NT5C3A, OAZ1, OAZ2, OR2W3, OSER1, PA2G4, PACSIN2, PAPOLA, PCLAF, PCMTD1, PCMTD2, PCNP, PCSK1N, PDCD10, PDZD8, PDZK1IP1, PEDS1, PER1, PGM2L1, PHF19, PHF23, PI4KB, PIK3CA, PINK1, PIP4K2A, PLEK2, PNPLA2, PNRC1, PNRC2, POLL, POLR1D, POMP, PPDPF, PPM1A, PPM1B, PPM1G, PPP1CB, PPP1R15B, PPP1R3B, PPP2R5B, PPP4R2, PRAF2, PRC1, PRCC, PRDX1, PRKAB1, PSMA6, PSMB1, PSMD7, PSMD9, PSME4, PSMF1, PTEN, PTK2B, PUM2, QPRT, R3HDM4, RAB10, RACGAP1, RAD51D, RALBP1, RAP2B, RB1CC1, RBBP7, RBCK1, RDX, RETREG2, REXO2, RGCC, RGS10, RGS16, RHOB, RLIG1, RMND5A, RNF14, RNF187, RNF19A, RPIA, RPL11, RPL13, RPL18A, RPL19, RPL22, RPL23, RPL24, RPL26, RPL29, RPL30, RPL34, RPL35A, RPL38, RPL39, RPL5, RPL9, RPLP1, RPLP2, RPS11, RPS12, RPS13, RPS14, RPS18, RPS19, RPS2, RPS24, RPS25, RPS27, RPS27L, RPS4Y1, RPS6, RPS6KA1, RPS7, RPS8, RRM1, RRM2, RSL24D1, RTN3, RUNDC3A, RYBP, S100A10, S100A4, S100A6, SACK1A, SART3, SCAND1, SCD, SCYL2, SDCBP, SDE2, SEC22B, SEC62, SEL1L, SELPLG, SEPHS2, SERPINE2, SERTAD2, SESN1, SESN2, SESN3, SF3B3, SHARPIN, SHCBP1, SIAH2, SLC16A1, SLC22A16, SLC2A4, SLC35E1, SLC40A1, SLC43A3, SLC50A1, SLC66A2, SLC6A19, SLU7, SMOX, SNRPN, SNX2, SNX3, SOD1, SOD2, SPART, SPSB3, SQSTM1, SRRM2, SRSF5, SRSF8, ST13, STAG2, STK17A, STK17B, STK40, STMP1, STRAP, STX18, STX2, STXBP3, SYF2, TAF15, TARS1, TBC1D15, TBC1D20, TBCEL, TBL1XR1, TBPL1, TCEA1, TCEANC, TCP11L2, TESC, TFE3, TIMM23, TLE5, TM2D3, TMEM106C, TMSB4X, TMUB2, TNIP1, TNNI3, TOR1AIP2, TPD52L2, TPI1, TPRG1L, TRAPPC5, TRIB3, TRIM11, TRIM59, TSC22D4, TSKU, TSPAN5, TSPYL1, TSSC4, TTC1, TTLL12, TTPAL, TUBA1A, TUBA1B, TUBA4A, TUT7, TXNIP, TXNL1, U2AF1, UBALD1, UBAP1, UBE2B, UBE2C, UBE2H, UBE2R2, UBR2, UBXN6, ULK1, USP12, USP38, USP7, USP9X, UTP3, VCL, VCPIP1, VPS11, VPS26A, WAC, WARS1, WASHC2C, WBP2, WSB2, WWC3, XPOT, YARS1, YIPF4, YIPF6, YOD1, YPEL3, YPEL4, YPEL5, YWHAH, YWHAZ, YY1AP1, ZBED6, ZBTB4, ZBTB7A, ZC3H15, ZDHHC12, ZDHHC2, ZER1, ZFAND3, ZFAND5, ZFTRAF1, ZNF175, ZNF217, ZNF23, ZNF746, ZNF777, ZRANB1, ZWINT

Column: 13045_2018_558_MOESM3_ESM.xlsx-Ortho-symbol
Genes (443): ABCC4, ABHD16A, ABLIM1, ACHE, ACOXL, ACSL1, ADCK1, ADIPOR1, AEN, AKIRIN2, ALDOA, ALKBH5, ANAPC16, ANKRD52, ANP32B, ANXA1, APEH, APEX1, APEX2, APPL2, AQP1, ARF1, ARG2, ARHGAP8, ARL8B, ASB8, ASCC2, ASF1A, ATF5, ATG4D, ATP6V1A, ATP6V1D, ATXN2L, BAX, BCAM, BCAP31, BKGD, BNIP3L, BSDC1, BTG1, C11orf58, CA1, CA2, CAMK1D, CAPNS1, CARS1, CCDC124, CCDC28A, CCDC71L, CCNB1, CCNF, CCNG1, CCNK, CCT2, CD52, CD55, CDC25B, CDC42EP1, CDKN2C, CDR2, CEBPB, CEBPG, CEP20, CEP76, CFLAR, CHIC2, CHORDC1, CHPF2, CHRNA10, CIRSR, CISD2, CISH, CLEC2B, CLIC4, CNBP, CNOT8, COASY, COX7A2L, CTNNAL1, CTSD, CWC15, CYB5A, CYBRD1, DAP, DAPK1, DCK, DCP1B, DDIT3, DDX3X, DHX40, DIPK2A, DLGAP5, DNAJC8, DUSP5, DYRK1A, EGR1, EHD1, EIF1AY, EIF1B, ELK1, ELOB, ELOF1, ENDOD1, EP300, ESPN, ETF1, EXOSC4, FAH, FAM222B, FAM53B, FARSA, FBRS, FBXL3, FBXL4, FBXO42, FBXO9, FDFT1, FECH, FEM1A, FKBP4, FOSL2, FOXO1, GALNT5, GAPDH, GAPVD1, GCDH, GDE1, GET4, GFOD2, GHITM, GOLGA7, GPR146, GRB10, GRINA, GRN, GRSF1, GSDMB, GTF2B, GUCD1, H1-5, H2AC13, H2AC25, H2AC6, H2AJ, H2BC12, H2BC5, H4C3, HBG1, HBQ1, HDAC5, HEBP1, HECA, HECTD3, HERPUD2, HES6, HJURP, HSPA13, HSPA9, HYAL1, IARS1, ICAM4, ID2, IFT20, IGF2BP2, IGF2R, INPP5K, INSIG1, IQSEC1, IRAK1, IRF1, IRF2BP2, IRF2BPL, IRF3, IRS2, ISCA1, ISCU, ISG20, ITGB1, JMJD8, JMY, KANK2, KARS1, KCNH2, KDM5B, KDM6A, KEAP1, KIAA0513, KIAA0930, KIFC1, KLF9, KLHDC2, KLHDC8B, KLHL21, KPNA1, KPNA2, KRT1, LAMB3, LEPR, LONP1, LSM10, LSM14A, LYPLA2, LYSMD3, MAFF, MAP2K2, MAP3K8, MAPK1, MAPKAPK2, MAT2B, MBD6, MBNL3, MCM3AP, MDM2, MED13L, MED16, MEGF9, MEPCE, METTL9, MGST3, MID1IP1, MIIP, MINPP1, MKI67, MLXIP, MORC3, MRPL20, MT2A, MYLIP, MYNN, NACA, NDUFB10, NDUFB6, NDUFV2, NEK2, NFE2L2, NFKBIA, NHLRC4, NPEPPS, NUMBL, NUP50, OSBP2, OSER1, OSGIN1, PA2G4, PACSIN2, PCMTD2, PCNP, PCSK1N, PCTP, PDZD8, PER1, PIAS4, PIK3IP1, PIK3R1, PINK1, PIP4K2A, PLD6, PLEKHB2, PLEKHM2, PLK1, PNMA1, PNPLA2, PNRC1, PNRC2, POLL, PPDPF, PPM1A, PPM1B, PPM1G, PPP1R3B, PPP2R5B, PRC1, PRKAB1, PTEN, PUF60, QPRT, R3HDM4, RACGAP1, RANGAP1, RBM18, RBM38, REXO2, RGS10, RGS16, RNF114, RNF14, RNF187, RNF19A, RNF40, RPIA, RPL26, RPLP2, RPS13, RPS16, RPS19, RPS2, RPS21, RPS27L, RPS7, RRAD, RRAGC, RRM2, RRP12, RSL24D1, RTN3, RXRA, RYBP, S100A10, SACK1F, SAMD9, SART3, SCAND1, SCD, SCYL2, SDCBP, SEC22B, SEC62, SECISBP2L, SEL1L, SELPLG, SERINC2, SERTAD2, SESN1, SESN2, SF3B3, SH3GL1, SLC16A1, SLC22A16, SLC25A42, SLC35E1, SLC50A1, SLC6A19, SMG7, SNAP23, SNRPN, SNX17, SNX2, SNX3, SOD2, SPART, SPPL3, SPSB3, SRGAP2, SRSF8, SRXN1, ST13, STIP1, STK40, STMP1, STOML2, STRAP, STX2, SUCO, SVIP, TAF10, TARS1, TBC1D20, TBL1XR1, TBPL1, TCEA1, TCEANC, TCF3, TESC, TFDP1, THRA, THUMPD1, TIAL1, TKT, TLE5, TM2D3, TMEM11, TMEM14C, TMEM245, TMPO, TMSB4X, TMUB2, TNNI3, TOR1A, TOR1AIP2, TPRG1L, TRANK1, TRAPPC5, TREML2, TRIB3, TRIM11, TSC22D4, TSKU, TSPAN13, TSPAN5, TSPO, TSPYL1, TSR3, TSSC4, TTC1, TTLL12, TUBA1B, TUBA1C, TUBA4A, TUBB, TUBB1, TUSC2, TUT7, TXN, TXNL1, U2AF1, UBALD1, UBAP1, UBE2B, UBE2C, UBE2R2, UBXN6, UFC1, ULK1, USP38, USP7, UST, VAMP8, VCF1, VPS11, VPS26A, WAC, WARS1, WASHC2C, WWC3, XPNPEP1, XPOT, YARS1, YIF1A, YIPF6, YOD1, YPEL2, YY1AP1, ZBTB4, ZBTB7A, ZC3H15, ZER1, ZFTRAF1, ZNF165, ZNF217, ZNF598, ZNF777, ZNHIT2, ZRANB1

Column: 13045_2018_558_MOESM1_ESM.xlsx-primers_for_real_time_PCR-primer
Caption: Full-length MKRN**1**  Primers and shRNA sequences. (XLSX 11 kb)
Genes (14): ACLY, ADD2, BAX, BBC3, GLRX3, MKRN1, MRPL52, NUB1, PLK1, POLD2, PRC1, RACGAP1, SF3B1, TP53
